Paper: PMC2832211
Source: Rummagene, which extracts columns of genes from supplementary tables. Genes are given as human symbols even where the study used another organism, and not in the table's order.

Column: v1.xml-Table_2-GeneName
Genes (8): VAV2, SEMA3A, ASB4, NGEF, TANGO2, RGS6, TRIM29, ASB18

Column: v1.xml-Table_3-Unnamed_2
Genes (5): TANGO2, ASB18, RGS6, NGEF, VAV2
